Paper: PMC4693243
Source: Rummagene, which extracts columns of genes from supplementary tables. Genes are given as human symbols even where the study used another organism, and not in the table's order.

Column: biomolecules-05-02464.nxml--Sample_name
Caption: canonical NHEJ because overlap of nucleotides of three or more bp was not detected (**Table 2**)  Structure of breakpoint junctions for ALK, ROS1, and RET fusions determined to be caused by NHEJEML4yesnoCD74KIF5B
Genes (5): EML4 CD74 CCDC6 KIF5B EZR
